Source: Rummagene, which extracts columns of genes from supplementary tables. Genes are given as human symbols even where the study used another organism, and not in the table's order.

Genes (5): IL6, MUC6, OCLN, SI, VDAC2
Column: nutrients-14-04955.pdf-1-Unnamed_0

Paper: PMC9735615
